Paper: PMC8663782 (part 4 of 13)
Source: Rummagene, which extracts columns of genes from supplementary tables. Genes are given as human symbols even where the study used another organism, and not in the table's order.

Column: jciinsight-6-152288-s100.xlsx-pDC-Unnamed_3
Caption: Supplemental data set 4
Genes (5): KRT5, SAMD9L, HLA-DRB5, MYB, G0S2

Column: jciinsight-6-152288-s099.xlsx-Bcell_-_COVID_vs_healthy-Supplemental_File_3_Cell_Subtypes_All_Donors
Caption: Supplemental data set 3
Genes (875): HSPA5, CLMN, ACTB, CSNK1G2, NCOR2, ENO1, YWHAB, IDS, KDM4C, RASD1, DIP2B, MALT1, ZFP36, RAB11FIP1, SBNO1, GPX4, DUSP1, MT-CYB, GOLGA4, PKIB, PIP4K2B, LILRA4, RALGDS, CSF2RA, PNRC1, NAPG, TTYH2, ADGRE5, AHR, KLF3, C19orf38, GPR137B, COBLL1, EIF3L, CATIP, SDE2, UBR5, EIF4G1, PCBP2, UNKL, BACH1, RPS14, GMPPB, CFLAR, AKIRIN1, MTHFD1, CCNL1, PDXK, EMP3, SPATA2, DUSP3, RBX1, NOP53, HSPH1, STAT6, TBL1X, VLDLR, SPINT1, FAM53C, FAM167A, NFKBIE, PRDM4, MCL1, UBE2D3, MECP2, NDUFB10, CHMP2B, SLC44A2, AREG, RAP1B, INSR, AK4, SIPA1L1, MTHFR, RXRB, CSNK1D, PXDC1, PTP4A1, KTN1, PDE7A, UBE2M, CDIPT, SPAG9, SMAD3, WASHC4, CALR, DNAJC3, CTNNA1, RPAIN, SYAP1, PDK4, PRPF40A, HNRNPLL, CEBPD, HSP90AB1, DDX21, RBM39, PARP14, TMEM18, ZNF609, GTF3C2, GLUL, AP1G1, ETFB, FABP5, RPL5, H2AZ1, INSIG1, HYCC2, YBX1, FBXW7, APLP2, ATF5, STAM, SLC12A7, ITGB7, PPP2CA, NUFIP2, PLAGL1, BMP2K, PLOD3, RIT1, RPL23A, UBE2R2, SSH2, PTPRCAP, ARHGEF1, SAP18, ZFP91, MEX3B, RALA, PAIP1, ZNF292, MTHFD1L, RRBP1, EIF2AK4, PIM3, MAPK1IP1L, CDYL, NEGR1, MYD88, KCTD12, ETF1, THBD, TNFSF13, N4BP2L1, SIRT1, RPS10, PPAN-P2RY11, P2RY8, IRF4, CREBRF, LYZ, ABHD2, ELF1, YWHAZ, TIMM44, CANX, VIM, CD109, FTL, HERPUD1, SREBF1, FRZB, USP42, ADCY3, CLIC2, KDM3B, ENTPD4, TPT1, PHLDA2, EMC7, F11R, GPR82, TMSB10, TARS2, ANKRD28, PTGER4, ATP2A2, GABPA, TMEM41B, CARHSP1, RPS23, SIRAL2, SOCS3, PGK1, RBBP6, PER1, DGKD, AVPI1, NCK2, LMNA, HADHB, NUP98, ANKRD11, SLC25A25, RPL23, SMPD3, UBE2D4, CISD2, ZC3H12C, JUNB, MAP7D1, PPTC7, POM121, CAMSAP1, PRP4K, USP9Y, NDUFC2, CLINT1, USP22, EIF4A3, DUSP5, FTH1, DHX9, STK17A, AP3S1, JARID2, ARL4C, BMF, PTPRE, PTMA, DDX39A, SLC31A1, PAG1, HIPK2, PI4KA, PLK2, HNRNPK, ZNF516, ZFP36L2, THEMIS2, CTLA4, CTNNB1, SBNO2, UBA52, HBP1, CD63, ADAM9, PLEKHB2, IL4R, TRAF6, UBL3, PLSCR1, AHNAK, EIF4A2, PCGF5, ERVK3-1, AKAP17A, LAP3, EDEM1, ALDH2, MS4A1, SLC25A3, DSE, SAP25, AMD1, MBTPS2, UBAP2L, SH3BP1, EIF4A1, NBPF19, GNAS, PDIA3, KLHDC8B, IQSEC1, CXCL2, MOB1B, IFI27, PDCD1, OTUD1, TES, MARCHF6, CD86, CYB561A3, ABI3, EIF5, YTHDF1, HSP90AA1, VGF, SETD2, KCTD6, RPL29, TTC19, RBM38, ARF4, KLHL5, GNAQ, BPTF, NAA50, TGFBR1, EMD, SLC5A3, MAP3K1, ID2, DNAJA1, DOT1L, WWC3, SLC8A1, ANXA1, CITED2, TTC3, ZBTB10, TRIB1, HSPA1B, ID3, DAPK1, COL8A2, SYK, CTSD, IGF2R, PPWD1, BNIP3L, TRAM1, SLC7A1, MTSS1, TNRC6B, LRRFIP1, UBE2F, ODR4, FRMD4B, CHMP1B, RPL10, OTULINL, MSL2, NDRG1, XRN2, EIF1, SHF, IRF1, SH3BP4, IFIT2, TIMP1, CXCR3, ACIN1, MBD2, RGS1, EIF4H, EEF1B2, IFI27L2, ARPC2, TSTD1, PRRC2C, TAMALIN, NRARP, NOAZFP, PLEKHA5, CALCRL, ZFAND5, RIC1, ZC3H7A, CLN8, ZFP92, IRS2, PELI2, UBC, BTG1, REL, TMEM70, DCAF5, CD24, TMED7, RCOR1, TCP1, LRRC8C, ATXN7, RGCC, UBR1, RAP2B, MFSD12, NDEL1, AHI1, RMND5A, CD52, RPS3, TOR1B, PARP9, RPL30, SEC61B, IL3RA, EIF4G2, ZNF654, SLC1A4, ARAP2, TYW1, MT-CO1, TOB1, ZDHHC14, ZFP36L1, RAPGEF1, RPS6KA1, GPT2, ATP11A, MAP4K4, MINK1, HLA-DRB1, SDK2, PICALM, GLG1, SPINT2, SLC38A2, NFE2L2, YME1L1, TCERG1, KCNK6, ADGRG5, MAP3K2, H3-3A, INSIG2, GBP1, SEPTIN7, DUSP10, TOGARAM1, USP38, PPP1R15A, FOS, CLK1, TASOR, CTNND1, CFP, ELF2, CXCR4, AAMP, B3GNT5, NFKBIA, GTF2B, RAC1, SP3, RNASE6, PAIP2, SERINC1, B2M, DENND11, KBTBD8, SLC6A6, P2RY2, DHRS9, GRK3, CNOT8, MYLIP, PELI1, CUL4A, ERF, ARPC5, KLHL21, TMEM59, ZNF699, DNASE1L1, SVIL, GABARAPL1, PABPC1, DNAJB6, KLF6, RLF, EIF3E, IQGAP1, SQSTM1, GPR183, RNF44, SUB1, SLC7A11, IL1R2, RANBP2, HECTD1, CCNG1, MARCKSL1, RCSD1, RPLP0, UTY, TYMP, SF1, POM121C, AARS1, RARS2, PPFIA1, RIC8A, TLCD3A, GLIPR1, DIRAS1, WDR47, SMCHD1, ATP1A1, LTB, YPEL5, GLB1L, SPNS1, ILF3, ARRDC2, PRKCI, CEBPZOS, CLEC2D, SGK1, RAPGEF2, MAP1A, GDE1, SYNGR2, RPS12, KMT2E, KAT2B, ARPP19, UBXN1, SUPT5H, GAS6, RNF130, CMTM6, SEMA3E, MAN1A1, IREB2, SECISBP2L, RC3H1, LUC7L, ATF4, RELT, MAPKAPK2, NPTN, MIDEAS, HNRNPC, CRK, SARAF, MAGEF1, ITM2B, CELF2, RPS3A, IGLL5, SERPINB9, HSPA13, UBASH3B, SLC32A1, REST, CCDC43, DDAH2, HLA-B, ZC3H12A, H1-10, ZSWIM8, BCL2, PARP15, SMG1, PHIP, SUCNR1, RPS4Y1, SULF2, OPN1SW, GZMB, GADD45A, SLC16A3, SOX4, SPSB2, ZNF736, IST1, GPAT3, ZNF511, HLA-DQA2, GNA12, XYLT1, TMSB4X, RREB1, EIF3A, CST7, HNRNPA1, CORO1A, H2AZ2, TNFSF10, SMIM3, ENPP4, ISCU, PAN3, B4GALT1, AIFM1, CYTH1, ZNF652, TIPARP, CREBBP, TMEM67, MEF2D, NEU1, LPCAT2, LARP4B, ANKRD12, STK4, CSRNP1, TBC1D8, SRGN, TIAM1, CHD2, ZNF395, GNA13, AFF4, RPL4, ST14, MAFG, PLXNA4, HSPA8, LHFPL2, PRDX5, H3-3B, UBE2S, HSP90B1, FOXO4, MYADM, OSBPL8, LAPTM4A, TM9SF3, MT-ND5, NDUFC2-KCTD14, SLAMF7, HIF1A, ERO1A, SP140, HAPSTR1, PACSIN2, DNM1L, TSC22D3, BBC3, ATF3, IL16, ATP1B3, KDM5D, RPS13, ANTXR2, LAPTM5, FYTTD1, GPR34, TUBA1A, C1orf21, GNG7, UFD1, NCOA4, DUSP4, HLA-C, RBPJ, H2AX, ZHX2, DDIT4, YY1, SMIM14, OVGP1, NFATC3, NR3C1, PHF3, RHEB, WHAMM, GLA, ILRUN, FBXO11, CEP350, SEL1L3, AHSA1, SEC24B, ARRDC3, NRIP1, JOSD1, NR4A3, MORF4L2, RAB38, CREM, TXNRD1, FOXP1, CXCR5, FNIP2, SNX16, ARL6IP1, RPL9, DNAJB1, SH3GL1, MAP2K1, WAC, CSDE1, SLC38A1, ZNF143, SAMD8, RNF19A, FOSL2, TRIP10, SSR1, ALDOA, ODC1, EEF1A1, SKI, MED15, KLHL24, BLOC1S6, VAT1, CDC42SE2, CYRIA, KDM5B, PPP4R3A, WDR45B, BRWD1, AGO2, LACTB, ATP2B1, AGGF1, RPS18, USP12, ABL2, KDM2A, LAMP1, CHML, BCL2L13, GZF1, PPDPF, BRD2, TNFSF12-TNFSF13, FAM53B, EIF1AY, KDM6B, PPP1R3D, HIPK1, UBB, SNX9, KLF4, TRMT6, ENPP1, ADORA2A, BTF3, BRD4, MT-ATP6, MRFAP1, ZFY, SEC14L1, SYNCRIP, ATP1B1, H3C12, MT-ND4L, SLC24A4, SATB1, SEMA4C, SRSF2, PMAIP1, PTP4A2, FKBP5, RPS5, HDGF, PMEPA1, DDX3Y, GADD45B, FCRL4, ALCAM, RP2, VDR, JAML, JMJD1C, OXSR1, BID, KIF5B, ETS2, OXR1, PPP1CB, MSX1, HEXIM1, ATP6V0B, TSPYL2, SAR1A, ARFGAP3, LUZP1, FOSB, LGALS8, HLA-DRB5, RPL38, HSPA2, CNNM4, CTSH, GBP2, MACROD2, REV3L, CD93, RUFY3, SNRPN, DNAJB4, CRKL, DAB2, EIF2AK3, TUBB4B, SFPQ, S100A10, PRPS1, ZFAND2A, TOP1, LDHA, RPL13, GNA15, CD55, EP300, SERINC5, GPR157, ATP2C1, TRA2B, ZNF555, CD4, CDK17, ACTG1, NXF1, ARC, AMFR, MGAT1, METRNL, TAGLN2, FAM133B, UBALD2, HLA-DQB1, EZR, RPS19, IPMK, PDE4D, AEBP2, ANKHD1, RPS21, DUSP12, RPL18, RFX2, VASH1, FOXN2, APAF1, LDLRAD4, C1orf115, CST3, CXCL16, PTX3, PCGF3, MED13, SURF4, HECA, CYBB, PCBP1, TNFRSF1B, RETREG1, HNRNPDL, RNF168, CCR7, ARHGAP5, AGPAT4, NAB2, TPI1, RPLP2, HOMER2, LBH, TNKS2, CDKN1A, P4HB, CYTIP, CSF2RB, RPS6, RTN4, TRPS1, SAT1, HLA-DQA1, OTUD4, FAM107B, SPEN, SBDS, CD83, ZNF331, HMCES, TMEM123, CCR1, EMILIN2, HLA-DRA, RASSF5, CLDND1, BACH2, RPL11, CD5, NFKB1, ACVR2A, DHX15, LCP1, ZC3HAV1, CZIB, AKAP13, ETV3, EREG, EXOC7, MKI67, CD44

Column: jciinsight-6-152288-s099.xlsx-Bcell_-_COVID_vs_healthy-Unnamed_15
Caption: Supplemental data set 3
Genes (14): MT-ND5, TSC22D3, HLA-DRB5, MT-CO1, MT-ATP6, CTNNB1, MT-ND4, RPS4Y1, SNX9, ZNF395, HLA-C, HLA-DQA1, MT-CYB, HLA-DQB1

Column: jciinsight-6-152288-s099.xlsx-Bcell_-_COVID_vs_healthy-Unnamed_20
Caption: Supplemental data set 3
Genes (305): OXA1L, SETD1B, RAP1B, ZEB2, RAB14, SLC38A1, OGA, RNF113A, EEA1, PLEKHA2, IDS, FCGR2B, TUFM, ATP2B1, OSBPL8, DUSP4, DNM1L, ATP6V0A1, KMT2E, CD48, AGO2, SARAF, TWF2, RPL23, LYN, DRG1, ARLN, RAPGEF1, SCO1, NFRKB, RNF44, RCSD1, RPS6, CD27, DIP2B, NDEL1, ARID5B, TMEM70, RXRB, CD83, RPS23, STAT2, TAGLN2, RBM38, SSH2, ZFP92, GAPDH, NDUFB10, USP9Y, GPR183, DDX21, MBD2, CDKN1A, RRAGC, RPL36A, RPL11, QSOX2, BPTF, TSC22D3, FOS, RPS19, RAVER2, VIM, RPS4Y1, TPT1, HLA-DRB1, EFCAB14, PARP15, DHX15, PPP6R1, HLA-A, CNNM4, ZNF395, CCR7, GBP4, RPS7, HLA-DQB1, TSPAN33, EIF3L, CYTIP, CD44, ILRUN, ARHGEF1, CLIP1, ZSWIM8, ALDOA, RALGDS, SGK1, YIPF6, PCBP1, MTRR, MTHFR, PDCD1, PSME1, SPSB2, D2HGDH, ADORA2A, CTLA4, PIKFYVE, JOSD1, BNIP3L, MT-CYB, TPR, DCAF15, ESCO1, MT-ATP6, HLA-DQA2, PAG1, ADAP1, EIF3E, PTMA, BRD2, NFE2L2, LAP3, RPA3, RNF19A, BEX2, RPS3A, CTDSP1, PGK1, MT-CO1, PELI1, LDHA, POFUT4, DDX3X, SEPTIN7, SIPA1L1, BACH2, CD55, TSTD1, HSP90AB1, SLC44A2, EIF5, LAPTM5, PLOD3, BBC3, RPS21, RALGAPA1, KLF3, HLA-DQA1, CXCR4, DDIT4, RPS3, TRAF3, CDK5RAP3, PRAG1, GBP2, RPS16, PBX4, BNIP3, HAPSTR1, RPAIN, UBC, PAK1, PPP1R3D, NUDT4, LGALS8, MARCHF6, HEXIM1, PDE7A, PARP14, ACIN1, MTSS1, ITSN2, HIF1A, SERBP1, SECISBP2L, SLAMF7, PAN3, AHNAK, CYRIA, RCC2, CD96, EZR, GRK2, ERF, RASSF3, PI4K2A, ATF4, ILF3, SBNO1, CHML, RPL5, PAIP2, RPL12, AK4, RPL9, ZFP36L2, EEF1A1, DDX3Y, SMG1, HLA-DRB5, EIF1, IQGAP1, SFPQ, ZC3HAV1, NAPG, RBBP6, SNX9, PARP9, JUNB, REXO2, TUBB4B, NCOA3, RPL18, CD86, H1-4, GRK3, CDK2AP2, ORAI2, TNFRSF1B, NARF, ADGRE5, SNX2, EPSTI1, TPI1, FOSB, CLEC2D, VGF, PRPF18, HLA-B, GNA13, MREG, LY9, CSDE1, ENO1, RAB11FIP1, ZNF292, SLC36A4, USP12, EIF4A1, B2M, RPL29, AKAP13, RPL30, CHCHD3, FAM167A, ZNF736, RPS12, ERAP2, NAB2, UBE2D3, KIF13A, ZFP36L1, PPP1R15A, RPS18, FAM107B, ADCY3, ABCB6, H3-3A, GLUD1, UBALD2, FLI1, AK1, CSRNP1, GADD45B, DHX40, DGKD, PCBP2, RLF, PPP1R16B, CYSTM1, RPL7, BAZ2A, RPL10, JMJD6, CDC42SE2, BTG1, ARAP2, PHF3, CYBB, OTUD4, SRSF2, EEIG1, CTSD, CD99, KAT6B, HLA-E, RPLP0, UBR5, HLA-C, FBXW2, ZBTB32, ZFP91, CLN8, RPLP2, TXNDC15, PCED1B, KLHL24, GBP5, ODR4, WDR26, AMFR, MIMS1, GEN1, CHPT1, SLC38A2, JMJD1C, CARHSP1, RPL23A, THEMIS2, DNASE1L1, RAB38, RPS14, HIPK1

Column: jciinsight-6-152288-s099.xlsx-Bcell_-_COVID_vs_healthy-Unnamed_25
Caption: Supplemental data set 3
Genes (67): CLDND1, HLA-DQA1, SGK1, ARL4C, FTH1, UBC, SUPT5H, ISG15, EZR, TNFSF12-TNFSF13, G0S2, CCR7, AHR, SLC1A4, TNFSF13, CXCL16, CXCL2, NUP58, MYD88, FAM133B, RSAD2, IFIT2, DDAH2, BCAR3, DCAF5, AKAP13, HECTD1, H2AZ1, GPAT3, COXFA4, GNA12, IFIT3, EIF2AK2, CIITA, KDM5B, HLA-DRB5, DUSP1, RPLP0, FOSB, HLA-DRB1, HNRNPA2B1, RREB1, LDHA, H2AZ2, CXCR4, SPAG9, RGS2, ID2, OXSR1, DSE, TNFSF10, EDEM1, CST7, PURB, RPL10, GID8, JMJD1C, XAF1, PTPRCAP, SAT1, KLF4, TXNRD1, FOS, ZNF331, B3GNT5, ANXA1, HSP90AA1

Column: jciinsight-6-152288-s099.xlsx-Bcell_-_fluA_vs_healthy-Unnamed_0
Caption: Supplemental data set 3
Genes (159): TSPAN13, RPS2, UQCRB, RPL41, SEPHS1, CYTIP, UBXN1, PPP1R16B, CHI3L2, IRF7, AFG3L2, FCRL3, BRI3BP, ISG15, BNIP3L, LIG3, MT-CO1, HIPK1, ADAP1, RPLP2, RPS18, TMSB4X, TAGLN2, RPS25, ALOX5AP, HBB, CD86, RPS15A, ALDOA, GPAT3, POLB, RPSA, HLA-DRB1, COTL1, IFI44L, RGCC, GLUD1, SCARB2, HERPUD2, POU2F2, TXN, LMNA, KLF6, RPL7, FOXO4, HLA-DPA1, ZFP91, RUBCNL, GEN1, RPL30, SPAG9, FAM107B, TMX2, SMARCC1, ATP1A1, CD44, RPS7, ITGB2, OSBPL8, TPT1, HLA-DRB5, RPS26, MX1, IGLL5, DDIT4, SNX29, CD1C, RPS21, UBN2, RBPJ, FCRL4, RPL13, RPL6, HLA-DPB1, MT-ATP6, SLC20A1, TMSB10, SERPINA1, DDX60L, RPS23, TNFRSF4, EIF4H, RPL26, FAU, SMPD3, RPL7A, IFI27, CTSD, RPL32, BIRC3, RPS20, IKZF3, SAMD9L, DOT1L, HLA-DQB1, RPL11, HLA-DQA1, CD38, RPS27, IFIT2, TBC1D22A, SLC25A6, RPS14, RPL24, IRAG2, TSC22D3, SGK1, RPL36A, MT-CYB, RPL38, GBP1, H2AZ1, VIM, TPI1, RPL27A, CRIP1, SELL, TRIM39, HSPA8, BASP1, RPL3, BANK1, PXDC1, DUSP4, RACK1, SH3PXD2A, CTSC, MYB, RPL17-C18orf32, RFX5, ACP5, SEPTIN7, PTP4A2, DENND11, STAT1, RPL34, RPLP1, RPS15, BTF3, GAPDH, CRIM1, FCRL5, RPL35, PDCD1, ADORA2A, RPL18A, MT-ND5, GZMB, KCNK6, DNM1L, TMCC3, RHOBTB2, RPS16, GTF3C2, PTMA, TES, OTUD1, RPL23, ROCK1

Column: jciinsight-6-152288-s099.xlsx-Bcell_-_fluA_vs_healthy-Unnamed_20
Caption: Supplemental data set 3
Genes (9): PTMA, RPL5, SEPTIN7, ENO1, HLA-B, RPS18, ABCB6, NDUFB10, CTSD

Column: jciinsight-6-152288-s099.xlsx-Bcell_-_fluA_vs_healthy-Unnamed_25
Caption: Supplemental data set 3
Genes (144): PLEKHA5, ZNF609, IFNA2, H2AZ1, HLA-DRB5, RNF213, MT-CO1, RACK1, CEBPD, RPS23, MAP2K1, KLF4, ATP2B1, HYAL2, NME1-NME2, LYZ, TXNRD1, SIN3B, MOB3B, IDO1, ISG15, MT-ND1, TIMP1, ENC1, RPL7, CSF2RA, ACTG1, AHR, CFP, VEGFA, MYB, NME2, CCNC, MX2, VASH2, FCER1A, FCHSD2, H1-5, OAS1, RPSA, RPS21, OXSR1, OAS2, PCGF5, RPS14, IFIT3, RGCC, TES, HLA-DRA, RPL6, DAPK1, PHLDA2, KRT5, SGK1, HLA-DRB1, JCHAIN, FAU, HLA-DPA1, RPS18, VASH1, VIM, ITGB2, VDR, GPAT3, CEP350, CTSC, ANXA1, ZNF555, RESF1, PELI1, CD86, EIF2AK2, CXCL2, LMNA, JMJD1C, STAT2, ZFP91, IRF7, OTUD1, CHD7, TCL1A, HLA-DPB1, KCNK6, RIC8A, CPNE3, IFI27, GLIPR1, IFIT2, B3GNT5, SPAG9, FOSB, TRA2B, TIPARP, REV3L, CMIP, PER1, TBL1X, RPS16, IRAG2, H2AX, METRNL, DSE, RIT1, ARL4C, CXCL16, TMSB10, IFI44L, ATP1A1, TLR7, RHOC, RPS2, CST7, HSPA8, AREG, HECTD1, TMSB4X, MCM6, SELL, CCR7, MX1, DUSP1, ATP1B1, MT-ATP6, ADAR, HSP90AA1, STAT1, MT-CYB, MT-CO3, GZMB, TSPAN13, DUSP4, SAMD9L, RPL30, GRAMD2B, EREG, UBA52, SMPD3, ZDHHC5, CD207, TIAM1, PTP4A2, XAF1, FLNB, IFNA1

Column: jciinsight-6-152288-s099.xlsx-Bcell_-_COVID_vs_fluA-Supplemental_File_3_Cell_Subtypes_All_Donors
Caption: Supplemental data set 3
Genes (939): LILRA4, NT5C3A, SYNGR2, NFKBIA, LY9, PLSCR1, UGCG, EMILIN2, IQSEC1, SLC15A4, MS4A1, LAMP5, IFIT3, RPL11, CHD2, LYN, TCF4, TM9SF2, PCNX4, TOMM34, KDM6B, ALDH2, CSF2RB, FAM53B, CHD3, NCK2, NFASC, FAAH2, STAT1, GNAQ, CCNK, SLK, HBP1, IFRD2, CYYR1, CDKN1A, IL3RA, RRM2B, ARL4C, NIPBL, PIM1, NUP153, ARF4, SMAD3, TMED2, KLF4, BLOC1S1, IFNA2, P2RY6, RPL36A, RELL1, ZBTB44, SERINC1, GPR107, SAMD9L, TNFAIP3, RSRP1, SRGN, PMAIP1, PAIP1, TNRC6A, MAP3K2, ARPC5, ZFP36L2, SNX29, HSPA13, HNRNPA2B1, DEPDC7, COX6B1, ATG16L1, AP4B1, PHC3, NUCLEOLIN, FBXO34, PSME1, MAPK1, SNX22, HNRNPH1, CD24, CCDC88A, CSRNP1, TMX2, ISG20, RPS8, BACH1, PSME2, ID2, ISCA1, ARPC1B, IKZF3, PTGIR, IFITM3, STAT4, CLEC4C, GLUD1, CLCN5, ITM2C, ALOX5AP, IFNA7, ARAP2, TSPAN13, CD4, COL19A1, DENND4A, MAPK1IP1L, IFNW1, CRIM1, ATXN2L, ITGB7, MNDA, SOCS3, TYROBP, SDK2, CD109, SF1, CANX, SMARCC1, LAIR1, MTHFD2, TENT4A, SCARA5, LRRC8B, SELENOW, AEBP1, CCNL1, AFG3L2, IKZF2, SLC1A4, RPS21, IFNA21, JMY, UQCRH, KCTD6, POLB, TCF20, SSPN, ALG2, TGFBR1, TCIRG1, ABL2, PFKL, ILF2, NR2C2, ZNF652, IRAG2, BIRC3, IST1, GAPDH, PTPN18, STMN3, NIBAN3, USP15, ZFYVE26, MOB3A, CCR1, PIM2, UTY, MCTP1, ITGA4, TYMP, CCNG1, NBPF12, OST4, IFNA14, ROCK1, SPN, PLXNB2, MSL2, RAPGEF2, NFE2L2, PPM1M, SLC11A2, BHLHE41, TP53INP1, ADAP1, MARCKSL1, PSAT1, KAT6A, VASP, DCAF5, IL18R1, ANKRD10, XRN1, NINJ1, SLC12A7, COPS5, EMC10, MIDEAS, CHI3L2, PSKH1, CCDC50, MCL1, EEF1B2, CLK1, SOX5, CXCL11, N4BP2L1, RACK1, RPL34, B2M, HIVEP2, LAP3, EEF1A1, RPS15, GEN1, UBR4, DSG2, DNAJB4, RPS16, COX7A2, VASH2, HEXIM1, MEFV, MTMR6, SH3PXD2A, NFKB2, WDR48, SIAH1, RBMX, SRSF11, SEC14L1, CCR6, PMEPA1, DUSP5, HNRNPDL, CRIP1, SPEN, SIPA1L1, LTB, JMJD1C, RNF139, GNG7, ARPC2, MORF4L2, CHML, SUCNR1, CORO1A, BCL6, STK17A, ZNF551, PLEKHA1, ADAM28, RANBP2, GPT2, PPIA, NECTIN1, ZC3HAV1, HIVEP1, RHOBTB2, RBM39, NMT2, FOXP1, UBB, RPL27A, FCRL2, CLEC2D, HLA-DMB, CD38, CHCHD1, RNF130, OAS2, RPL7A, RPL35, OPN3, ECH1, ARL5B, DAB2, ZSWIM6, SH3BGRL3, SCN3A, RBM15B, GAK, FAU, SHD, H3-3B, RPL24, ZNF710, BLZF1, GZMB, NRP1, THBD, GNS, RAB31, SAT1, ABCE1, GRAMD4, APOBEC3A, ANXA1, LYST, IFNA5, IFNA1, TAP1, CTSC, DCUN1D3, KLF3, HOOK2, LILRA5, PDE7A, WDR43, RPL41, SND1, PDPK1, SLC3A2, HERPUD1, ZDHHC17, NR4A3, CD5, HLA-C, BANK1, RGL1, CD47, CHD9, PTK2, SEMA3C, GDI2, MTPN, EIF2AK2, CCND2, CSNK1D, C1orf162, ZFPM2, TLR10, H1-4, BCL2L11, ZBTB10, TTN, ARHGDIB, TAPT1, FYTTD1, PGLS, RNF145, APPL1, NABP1, PLEKHO1, ETV3, MRFAP1, EIF1, TPM3, QSOX2, IFITM1, ENTPD7, BRI3BP, POLD4, TRADD, PTAFR, PCSK7, GLA, VOPP1, EZR, SSH2, EAF1, AFF4, EIF4A3, RC3H1, TTC3, SEC61B, BCAS4, NUS1, SLC12A3, SCIMP, RABGGTB, MZT2A, CDV3, HNRNPUL1, RNF149, SMIM14, SATB1, P4HB, CITED2, CCDC47, ETS2, DDX21, FOSB, KIAA0040, IFIT2, P2RX5, SP140, SEC63, EIF4A2, MON2, SIRAL2, ELOA, IVD, SLC6A6, FCRL5, PRDX5, TNFSF4, PDE4D, SLC38A2, IQGAP2, DENND5A, TMA7, CUX1, CXCR4, TTYH2, POU2F2, HNRNPA1, MALT1, PHF3, BCLAF1, DHRS7, CHST11, EIF1AY, RHOQ, RPL32, KRR1, GSN, ATP13A1, LILRB4, FNIP2, REPIN1, OTUD4, SELL, CLEC4D, SLC32A1, STMN1, FAM171B, CRYZL1, GALNT2, SMCHD1, FCRLA, CDH1, COTL1, GPBP1, NUAK2, TMSB4X, COL24A1, ADGRE3, DNAJB9, NPC2, HAUS2, PTPRCAP, RAB30, CD55, TRIM39, BPTF, SPINT2, RUBCN, RASGRP1, TBC1D13, FADS1, XYLT1, LHFPL2, CD200, SRSF2, IFIH1, KDR, LYZ, CAPRIN1, AFF1, ILF3, TASL, ITM2B, EGLN3, MAP4K4, PDE4B, SLC20A1, DIPK2A, SPHK1, PPP2R2A, RSAD2, TRAM1, ATF4, CD69, TXN, BEST1, LIMA1, BAZ1A, XAF1, SUPT6H, PRPF4, LY86, CHKB, SNX9, HERC1, STAT3, HLA-DRB1, CDK6, IFNA16, SLC24A4, CCR7, FLNB, PAXX, CTSB, APP, RPS15A, INSYN2A, TMEM59, RPL9, TAGAP, HERPUD2, CD2AP, RPS4Y1, CD1C, SREBF2, SEL1L3, TAP2, RGS19, F11R, IFNA17, IFI44L, TRIM28, MAN1A1, STK25, GTF2I, PKIG, RGCC, MTHFD1, CD83, RPS14, IRF7, TNFSF12-TNFSF13, CHMP1B, NIPA1, SIN3A, NUP62, TRAF4, NCOR2, MED13, KMT2E, ARRDC3, ANXA5, ANAPC11, DDX3Y, KDM3B, IL2RA, BCL2L13, PCNX1, NAA30, GPR34, GCC1, CSK, PNRC1, ATP5ME, NSD3, SULF2, EP400, DDX24, ACTR2, PDE7B, LTA, PILRB, RAD21, SQSTM1, JARID2, SINHCAF, AGO2, HLA-DQA1, SEC62, ACAP1, ACTG1, PPM1D, SOX4, RGS2, KRT5, WARS1, IFRD1, USP7, CTSH, INPP4A, KLHL14, SH2B3, IRF1, SIGLEC6, MYOF, PICALM, NOTCH2, EP300, TOR1B, PUDP, HLA-F, KCNK17, UBE2V1, CNOT8, TTC7A, HSPA5, MYD88, EIF4G2, TNFSF13B, STAT2, IGF2R, BRD4, KCTD12, CDC42SE2, GBP4, RPS28, DCXR, CDYL, ANKRD11, SERPINB8, EPB41L3, GNA12, TAMALIN, ATP9B, TRIM6-TRIM34, REL, FAF2, MAPKAPK2, MAML3, RNF213, MED26, IFNAR2, SARAF, IL10RA, RPS29, DCK, AICDA, INTS10, EIF5, HUWE1, RLF, ABR, IFNB1, RERE, EMC4, JUNB, TRIM22, APOL6, SELPLG, WNT10A, TRRAP, RPS5, MARCHF8, SERPINF1, CEP128, IL4I1, DYNC2I1, GCLM, SLC7A11, BCL11A, NDUFB2, DNASE1L3, SYNCRIP, NLRP3, HNRNPU, GPR65, ATP2A2, SLC71A2, TMEM123, SEPTIN6, C5orf24, ACTR3, ADTRP, EIF2AK4, SLC5A3, PPA1, SETMAR, BAZ2B, SLC7A5, H2AZ1, DSTN, NCOA4, KDM2A, LRRK2, LAPTM4A, FCRL3, IL17RA, CCND3, PLEKHG1, SLAMF7, AKAP13, RPLP0, HSP90B1, TMEM263, SRSF7, SLC12A8, DUSP1, PDXK, BRWD1, MLEC, ZNF91, DIS3, RBBP4, ERN1, CERS6, IFNL1, HSP90AA1, ABHD2, FOS, AKNA, SNCA, B3GNT5, GRK5, LRRFIP1, USP9Y, EIF4A1, HSPA2, SELENOF, P2RY14, FTL, RTN4, PON2, ACTB, RUNX1, TBC1D8, ITGB2, LDHA, YY1, SECISBP2L, ODF2L, ISG15, IFNA13, ZBTB33, CLEC2B, TUBB6, SEMA4A, GPR183, OR2C3, ZFY, ZFP36, UBC, ST8SIA4, S1PR1, PIK3CG, GNA11, RPS20, EVI2B, BTAF1, RUBCNL, BEND3, AHI1, NUCB2, RPL3, ITPRID2, MXI1, CPD, PARM1, TNFRSF21, FCRL4, TGFBI, TTC28, STK4, RPSA, UBE2F, P2RY8, TNKS2, CORO1C, SH3BP4, CALCRL, RPS26, SASH3, TCL1A, TOB1, TNFRSF13B, MX1, RETREG1, DUS2, SLC25A6, TNFRSF4, TMEM258, SLC7A1, APOBEC3C, FKBP5, ETV6, HLA-A, LGMN, LGALS1, SERPINB6, SMG1, CFLAR, PPP1R15A, HERC5, TBC1D1, KDM5A, NCMAP, HDAC3, RPS24, GAS6, DNAJA1, USP34, DMAC1, FTH1, RPS3A, ZDHHC18, PRRC2C, SYK, ARHGAP5, EPHB1, LSM7, EDEM1, CAPZB, DAAM1, HYOU1, PALD1, CYFIP2, MAP7D1, TBC1D22A, SVIL, RPS4X, TBC1D10C, VEZF1, CD36, RASD1, IFNA8, TSPYL2, C6orf120, IFIT1, NRIP1, PPP1CB, MAP1A, APLP2, CUEDC1, ARF1, TNFSF11, BRWD3, H1-10, RPLP1, ZBTB21, BAG2, ANTXR2, ICAM1, GNA15, BRCA2, NOLC1, QSER1, FOSL2, DUSP3, PREX1, ST14, CSDE1, ACSL3, INSR, IGSF10, IL6ST, DOCK5, TNFSF18, NAMPT, IRF4, DGKD, TUBA1A, NFAT5, CCDC186, KDM5D, ZNF331, COX19, BTN3A2, RPL26, AMZ2, MGLL, BID, STAP1, CPT1A, RPL7, RELB, TENT5A, CXCL9, CENPB, LCP1, EIF2AK3, HLA-B, DTNBP1, TMEM41A, AREG, PLAUR, PTPRE, ADPRM, GAB1, FUT8, RAVER2, CD82, TLN1, NFKB1, RPL18A, RPL17-C18orf32, DDHD1, SLC41A2, ATF5, RAC2, GNLY, STX5, CDK17, ZC3H12A, BRD2, TSPYL1, GOLGA4, MYB, SORL1, USP53, FCHSD2, GBF1, SDE2, JAML, PRKX, PDIA4, CD52, RPL13A, PLXNA1, IFI27L2, SEPHS1, HIF1A, SUB1, HSP90AB1, SPART, HLA-DPB1, HBB, MYL9, PRKAR2B, SNRNP200, SCARB2, MBNL3, SKOR1, HLA-DQA2, SC5D, TNFSF13, RPS7, KNSTRN, OR2A25, EDNRB, EMG1, NREP, SSR1, RRBP1, LILRB2, ATF6, VPS37B, ENPP2, COL4A2, IFNA4, MARCHF6, IRF2BP2, LBH, RHOXF1, SMAP2, NR3C1, IFNA10, ADAR, CTSS, RPS27, RFX5, HELZ, CREM, JOSD1, PARP14, GPR82, ANKRD50, USPL1, RGS1, C1GALT1, SERPINB9

Column: jciinsight-6-152288-s099.xlsx-Bcell_-_COVID_vs_fluA-Unnamed_5
Caption: Supplemental data set 3
Genes (21): PIM1, BPTF, RAD21, GNLY, SORL1, MT-ND5, H2AZ1, TM9SF2, MRC1, SARAF, SRGN, LYST, RPLP0, WARS1, SSH2, DTL, ITGA4, CLK1, HLA-C, BIRC3, GZMB

Column: jciinsight-6-152288-s099.xlsx-Bcell_-_COVID_vs_fluA-Unnamed_10
Caption: Supplemental data set 3
Genes (41): JUNB, WDR6, ATP5MC3, SSH2, FOSB, CAP1, GAPDH, ILF3, LTB, TMSB4X, EIF4A2, CORO1A, SUB1, ARPC2, ACTB, APLP2, COTL1, HERPUD1, PTPRCAP, CXCR4, FOS, ACTG1, SEMA7A, CCR7, IRAG2, CDV3, TP53INP1, TRIO, BIRC3, AFF4, CAT, MT-CO1, CXCL8, EZR, PLEKHG1, DDX3Y, CD200, RPS4Y1, MTHFD2, CCR6, CD52

Column: jciinsight-6-152288-s099.xlsx-Bcell_-_COVID_vs_fluA-Unnamed_25
Caption: Supplemental data set 3
Genes (29): TSPAN13, MAN1A1, FAU, TCF4, RUBCN, SLC15A4, RPL3, POLB, TRAM1, REL, SIPA1L1, LGALS2, GZMB, RPL7, HSP90B1, TXN, NR3C1, SEL1L3, IRF4, RPSA, HSPA6, CXCR4, MYB, IFI44L, CCL22, CD52, TXNIP, EZR, APOL3

Column: jciinsight-6-152288-s099.xlsx-Tcell_-_COVID_vs_healthy-Supplemental_File_3_Cell_Subtypes_All_Donors
Caption: Supplemental data set 3
Genes (62): MT-ATP6, DDX3Y, MLXIP, CD44, B2M, CXCR4, HSPA8, ZFP36L2, DNAJB1, TUBB4B, HSPA1B, MT-ND4, EIF1, NUDT16L1, SLC25A6, TSC22D3, SAP18, ATF4, MYLIP, ANXA1, ZC3HAV1, DNAJA1, UBC, MS4A2, JUND, TPSB2, RPS10-NUDT3, AKIRIN1, HSP90AB1, USP9Y, GPR35, IER2, UBE2I, EIF4A3, FOSB, MT-CO1, EDEM1, MT-ND1, NUCB2, RGCC, RPS4Y1, SLC38A2, MT-ND2, DYNLL1, FOS, TRERF1, UBB, HSP90AA1, RPLP2, SPCS3, CD69, MT-CYB, EPSTI1, TPT1, EIF3L, SLC38A1, ID2, RPL15, HSPA1A, JUNB, SGK1, CPA3

Column: jciinsight-6-152288-s099.xlsx-Tcell_-_COVID_vs_healthy-Unnamed_5
Caption: Supplemental data set 3
Genes (22): MT-CO1, ANXA1, SLC38A2, FOSB, ZFP36, FUBP3, JUNB, MT-ATP6, MT-CYB, ATF4, SRGN, MLXIP, RPS4Y1, MT-ND4, EIF4A3, DNAJA1, DYNLL1, TSC22D3, HSPA8, MT-ND1, IER2, FOS

Column: jciinsight-6-152288-s099.xlsx-Tcell_-_COVID_vs_healthy-Unnamed_10
Caption: Supplemental data set 3
Genes (7): HSPA8, DNAJA1, MYLIP, DNAJB1, EIF1, GADD45B, HSPA1A

Column: jciinsight-6-152288-s099.xlsx-Tcell_-_fluA_vs_healthy-Supplemental_File_3_Cell_Subtypes_All_Donors
Caption: Supplemental data set 3
Genes (154): XAF1, SAMD9L, PGAP1, MRPL10, KIT, PPP1CB, BIRC3, ISG20, RNF213, PRF1, USP3, NAMPT, RSAD2, SPTBN1, GSPT1, BAZ1A, TPSB2, IKZF1, SATB1, SRGN, IGF2R, EDEM3, JAK1, PARP14, IFIT2, LDHB, RPLP0, KCTD20, PARP9, NEDD1, HNRNPA1, HMGB2, YWHAZ, GPCPD1, TIMP1, MSN, NFE2L2, PRKDC, CCL3, NT5C3A, DYNC2H1, OAS2, ZMYM2, HLA-E, P2RY8, CEMIP2, CREM, SAT1, PPP2R5C, FAM81B, SELL, ABTB3, RPL3, MX1, SLC45A3, FCGR3A, SMCHD1, GUK1, TYMP, PBX1, BEST1, CXCL8, DNAJB1, SSR1, IFITM1, GNB1, BACE2, RUVBL1, IFIT1, HNRNPUL1, SARAF, SNX9, LYST, ANXA2, JOSD1, CD55, GZMB, CXCR2, STAT5B, RNF149, EPSTI1, LDHA, SESN3, PDCD4, SAMD9, KDM7A, YIPF5, PABPC1, IFIT3, SYAP1, GBP4, GAPDH, PDE4B, ID2, SIGLEC8, OAS3, TTN, HLA-A, KRT1, OASL, TAP1, BECN1, RASA3, CLNK, CPA3, HSPA1B, TMEM123, MAPK1IP1L, HLA-C, SC5D, HLA-B, WARS1, CNOT6L, MLXIP, IFI44L, TNFAIP3, EMB, PSMA1, IFI6, SRP72, ZNFX1, ISG15, SMIM14, PLEKHA2, TMEM71, PIK3R1, VNN2, PSMB9, PTGS1, PTPRC, MCL1, FTH1, FLNA, THRA, HBB, VWA5A, GBP2, TRERF1, MS4A2, CTSG, ADAR, DUSP16, ITGB1, DYNLL1, LTBP3, THY1, MASTL, MX2, RAD23A, HSPA1A, HLA-DQA1, FAM8A1, HPGDS, STAT1

Column: jciinsight-6-152288-s099.xlsx-Tcell_-_fluA_vs_healthy-Unnamed_5
Caption: Supplemental data set 3
Genes (97): PPP2R5C, EGR1, SARAF, RAB32, DYNLL1, PTPRC, STAT3, KDM1A, HLA-B, BIRC2, CKLF, GPCPD1, EEF1A1, ABTB3, RPS6, NOP53, BAZ1A, GSPT1, NREP, CLNK, PPP1CB, SOST, RPS2, ACTB, SELL, DUSP6, CCR7, SMCHD1, NHERF1, RPL13A, FTH1, HPGDS, RNF144A, BECN1, RPS16, EEF1G, PDCD4, CREM, SNX9, ALOX5AP, SESN3, THY1, ITGB1, PABPC1, CAVIN1, CNOT6L, HLA-C, RPL10, PTPN6, THRA, RNF125, RESF1, TNFAIP3, RUVBL1, KLF3, S100A6, BIRC3, LMO4, HLA-A, JOSD1, RNF149, MCM6, FOSL2, RPL9, MAP3K1, MLXIP, RAD23A, SH3KBP1, TRERF1, RPL19, HNRNPUL1, VWA5A, SOD2, KRT1, TMEM123, TTN, RASA3, PTGS1, SPTBN1, RPL14, RPLP0, RPS3, CYTIP, SATB1, HLA-E, PDE4B, CEMIP2, HNRNPA1, P2RY8, RPL3, SC5D, CXCL8, TPT1, PIK3R1, CD55, CCNG1, RPS3A

Column: jciinsight-6-152288-s099.xlsx-Tcell_-_fluA_vs_healthy-Unnamed_10
Caption: Supplemental data set 3
Genes (25): RPL13, IFIT2, GADD45B, RPS27, IFI44L, PARP9, RPL29, JUNB, MX1, JUN, SAMD9L, GBP5, HSPA1A, OAS2, OAS3, FOSB, PRF1, GZMB, RSAD2, RNF213, HLA-DQA1, IFIT3, IFIT1, DNAJB1, ISG20
